Paper: PMC7332886
Source: Rummagene, which extracts columns of genes from supplementary tables. Genes are given as human symbols even where the study used another organism, and not in the table's order.

Column: Table_1.xlsx-Supplemental_Table_S1-Unnamed_2
Caption: by two to seven paralogs (Barakat et al., 2001; Browning and Bailey-Serres, 2015) ( **Supplemental Table S1**)  Click here for additional data file
Genes (77): RPS24, RPL27, RPS10, RPS23, RPL8, RPL13A, RPS11, RPS29, RPS16, FAU, RPL30, RPL26, RPS8, RPS20, RPL9, RPL23A, RPS15, RPL7, RPS21, RPL36A, RPS17, RPL35A, RPL34, RPS3, RPL18, RPL23, RPL7A, RPL39, RPL37A, RPS12, RPS28, RPL36, RPL37, RPL32, RPS27, RPS26, RPS14, RPL24, RPS5, RPS9, RPL31, RPS7, RPS27A, RPS18, RPS15A, RPL28, RPL3, RPL35, RPL29, RPL12, RPS3A, RPL17, RPL10, RPL11, RPL19, RPL13, RPL14, RACK1, RPL4, RPL10A, RPS25, RPS13, RPL5, RPS4X, RPSA, RPS19, RPL21, RPL41, RPL27A, RPL38, RPL18A, RPL15, RPS6, RPL6, RPL22, RPLP0, RPS2

Column: fpls-11-00948.nxml--Family
Caption: the three paralogs, RACK1 factors have differential contributions to plant development and translation ( **Table 2**)  Studies of structural ribosomal protein mutant lines of Arabidopsis thaliana, Oryza sativa, Nicotiana tabacum, and Nicotiana benthamiana sorted by RP familyeL6eL14eL18eL19eL20eL24eL28eL38eL39eL40eL42uL1uL2uL3uL4uL6uL11uL14uL15uL16uL18uL23uL30eS6eS10eS21eS24eS27eS28uS7uS8uS13uS15uS17RACK1bL12cbL21cuL13cuL15cuL24cbS1cbS6cbS20cbTHXccS22cS23uS5cuS9cuS17c
Genes (34): RPL10A, RPL24, RPS28, RPS24, RPL18A, RPS21, RPL5, RPL7, RPS11, RPL18, RPL12, RPL9, RPL6, RPL38, RPL3, RPL39, RPL19, RPL27A, RPS10, RPL10, RPS13, RPL28, RPS27, RPL8, RPS18, RPL23A, RPS5, RPL14, RPS15A, RACK1, RPL4, RPL23, RPS6, RPL36A
